Gene lists read by software from the paper's tables and supplementary files (Rummagene). Names were converted to human gene symbols, whatever the organism studied; row order is not kept.

Genes (7): ATP5PF, F2, F3, F5, F7, F8, F9
Column: v1.xml-Table_I-Formulations

Paper: PMC13033407
